Paper: PMC6996923 (part 3 of 3)
Source: Rummagene, which extracts columns of genes from supplementary tables. Genes are given as human symbols even where the study used another organism, and not in the table's order.

Column: elife-46981.nxml--Degignation
Genes (9): SOX10, GTF3A, POU5F1, PAX7, TWIST1, RUNX1, NANOG, NGFR, MYOG

Column: elife-46981-supp5.xlsx-Primer-Unnamed_1
Caption: Resources table for the primers
Genes (25): FOXC2, MEOX1, MYF5, PAX3, PAX7, TCF15, POU5F1, FOXC1, GAPDH, MYH2, NANOG, TBXT, MEF2C, GATA2, SOX10, PAX6, MYOD1, SOX17, MYOG, MIXL1, TTN, FOXA2, TBX6, RUNX1, MSGN1
